Paper: PMC12178119
Gene lists read by software from the paper's tables and supplementary files (Rummagene). Names were converted to human gene symbols, whatever the organism studied; row order is not kept.

Column: nihms-2087447.nxml-Table_1-Gene
Genes (9): ABCA7, APP, BACE1, BDNF, NR3C1, PSEN1, PTEN, SOD2, TREM2
